Paper: PMC11954322
Source: Rummagene, which extracts columns of genes from supplementary tables. Genes are given as human symbols even where the study used another organism, and not in the table's order.

Column: 12864_2025_11513_MOESM1_ESM.xlsx-Table_S2-Unnamed_1
Genes (5): FLT3LG, NR3C2, AQP1, TCN1, RELN
